Gene lists read by software from the paper's tables and supplementary files (Rummagene). Names were converted to human gene symbols, whatever the organism studied; row order is not kept.

Genes (1016): ABCA13 ABCB1 ABCC1 ABCC11 ABCC2 ABCG2 ABL1 ABL2 ABRAXAS1 ACACA ACIN1 ACTB ACTG1 ACTG2 ACVR1B ACVR2A ACVRL1 ADAM29 ADAMTS5 ADCY1 ADGRA2 ADGRL2 AFF1 AFF2 AFF3 AFF4 AGO3 AHNAK AKAP9 AKT1 AKT2 AKT3 ALB ALK AMER1 AMOT ANGPT1 ANK3 ANKRD27 ANKRD30A ANKRD30B ANKRD36B APC APEX1 APOBEC3B AR ARAF ARAP3 ARFGEF1 ARFGEF2 ARHGAP26 ARHGAP29 ARHGAP35 ARID1A ARID1B ARID2 ARID4B ARNT ASCL4 ASH1L ASMTL ASPM ASTN1 ASXL1 ASXL2 ATIC ATM ATP11B ATP12A ATP1A1 ATP2B3 ATR ATRX AURKA AURKB AXIN1 AXIN2 AXL B2M BAP1 BARD1 BAZ2B BBS9 BCAS1 BCL11A BCL11B BCL2 BCL2A1 BCL2L1 BCL2L11 BCL3 BCL9 BCLAF1 BCOR BCORL1 BCR BIRC2 BIRC3 BLM BMPR1A BMPR2 BNC2 BPTF BRAF BRCA1 BRCA2 BRD2 BRD3 BRD4 BRINP3 BRIP1 BRSK1 BRWD1 BTK BTLA BUB1 C1QA C1S C3orf70 C8orf34 CACNA1D CACNA1E CADM2 CAMTA1 CAPN7 CARD11 CASP1 CASP8 CASQ2 CBFB CBL CBLB CBR1 CBR3 CCNA1 CCNB3 CCND1 CCND2 CCND3 CCNE1 CCT3 CCT5 CCT6B CD22 CD274 CD33 CD5L CD74 CDA CDC73 CDH1 CDH11 CDH18 CDH23 CDK12 CDK13 CDK4 CDK6 CDK8 CDKN1A CDKN1B CDKN2A CDKN2B CDKN2C CEBPA CHD1 CHD1L CHD3 CHD4 CHD6 CHD8 CHD9 CHEK1 CHEK2 CHFR CHI3L1 CHN1 CIC CIITA CILK1 CKS1B CLCC1 CLDN18 CLP1 CLSPN CLTC CNOT3 CNOT4 CNTN1 CNTN5 CNTNAP1 CNTNAP5 COL1A1 COL26A1 COL2A1 COL5A1 COL5A2 COL5A3 COPS2 CPS1 CREB3L1 CREBBP CRKL CRLF2 CRNKL1 CRTC1 CRYBG3 CSF1 CSF1R CSF3R CSMD1 CSMD3 CSNK1A1 CSNK1G3 CSNK2A1 CTCF CTLA4 CTNNA1 CTNNA2 CTNNB1 CTNND1 CUL3 CUX1 CYBA CYLD CYP19A1 CYP1A1 CYP1B1 CYP2A13 CYP2C19 CYP2C8 CYP2D6 CYP3A4 CYP3A5 DAXX DCC DDR1 DDR2 DDX3X DDX5 DEK DHX35 DHX9 DIAPH1 DICER1 DIS3L2 DLC1 DMD DNAH6 DNAJC11 DNM2 DNMT1 DNMT3A DOCK2 DOCK7 DOT1L DPYD DRGX DTX1 DUSP22 DYSF EBF1 ECT2L EEF1A1 EGFR EGR3 EIF2AK3 EIF3A EIF4G3 ELAC2 ELF1 ELF3 ELF4 ELL ELMO1 ELN ELOC EME2 EML4 EMSY EP300 EPAS1 EPC1 EPCAM EPHA1 EPHA2 EPHA3 EPHA4 EPHA5 EPHA7 EPHB1 EPHB2 EPHB4 EPHB6 EPOR EPPK1 EPS15 ERBB2 ERBB3 ERBB4 ERBIN ERCC1 ERCC2 ERCC3 ERG ERRFI1 ESR1 ESR2 ETS1 ETV1 ETV5 ETV6 EWSR1 EXT1 EXT2 EZH2 EZR F8 FAM131B FAM135B FANCA FANCC FANCD2 FANCG FANCM FAP FAS FASLG FAT1 FAT2 FAT3 FAT4 FBXW7 FCGR1A FCGR2A FCGR2B FCGR3A FCRL4 FGF10 FGF14 FGF23 FGF3 FGF4 FGF6 FGFR1 FGFR2 FGFR3 FGFR4 FH FKBP5 FLCN FLG FLI1 FLNC FLT1 FLT3 FLT4 FMN2 FMR1 FN1 FNDC4 FOXA1 FOXA2 FOXL2 FOXO3 FOXP1 FOXQ1 FRG1 FRMPD4 FUBP1 FUS FXR1 FYN FZD1 G3BP1 G3BP2 GAB2 GABRA6 GALNT12 GATA2 GATA3 GFRAL GIGYF1 GKN2 GLB1L3 GLI1 GLI2 GLI3 GMPS GNA11 GNA12 GNA13 GNAQ GNAS GNG2 GPC3 GPX1 GRB7 GRIN2A GRM3 GSK3B GSTM5 GSTP1 GUSB H1-2 H1-3 H1-4 H2AC11 H2AC16 H2AC17 H2AC6 H2BC11 H2BC12 H2BC17 H2BC5 H3-3A H3-5 H3C2 H4C9 HCLS1 HCN1 HDAC1 HDAC4 HDAC9 HECW1 HERC2 HEY1 HGF HIP1 HLF HMCN1 HNF1A HNRNPDL HOXA11 HOXA13 HOXA3 HOXA9 HOXB13 HOXC13 HOXD11 HOXD13 HRAS HSD3B1 HSD3B2 HSP90AA1 HSP90AB1 HSPA8 HSPD1 HSPH1 IDH1 IDH2 IFITM1 IFITM3 IFNG IFNGR1 IGF1R IGF2 IGF2R IGLL5 IGSF10 IKBKE IKZF1 IKZF2 IKZF3 IL1RAPL1 IL21R IL6 IL6ST IL7R IMPG1 ING1 INHBA INPP4A INPP4B INPP5D INPPL1 IRF2 IRF4 IRF6 IRS2 ITGB3 ITK ITSN1 JAK1 JAK2 JAK3 JARID2 KALRN KAT6A KAT6B KCNJ5 KCNQ2 KDM2B KDM3B KDM5A KDM5C KDM6A KDR KEAP1 KEL KIF5B KIT KLB KLF4 KLHL6 KLK1 KMT2A KMT2C KNSTRN KRAS KRTAP5-5 L3MBTL1 LAMA2 LCP1 LEF1 LGALS8 LIFR LPP LRP1B LRP2 LRP4 LRP5 LRP6 LRRC7 LRRK2 LRTM3 LSMEM1 LYN LZTS1 MACF1 MAD1L1 MAGI2 MAGOH MAML2 MAML3 MAP2K1 MAP2K2 MAP2K4 MAP3K1 MAP3K13 MAPK1 MAPK3 MAX MCC MCL1 MCM3 MDH2 MDM2 MDM4 MECOM MED12 MEF2C MEN1 MET MGA MIB1 MIOS MITF MKI67 MLH1 MLH3 MLLT3 MLLT6 MMP11 MMP2 MN1 MNDA MNX1 MPL MPO MRE11 MRTFA MS4A1 MSH2 MSH3 MSH4 MSH6 MSN MSR1 MTHFR MTOR MTRR MUC5B MUTYH MYB MYBL2 MYC MYCL MYCN MYD88 MYH10 MYH11 MYH14 MYH9 MYO3A NAP1L1 NAV3 NBN NBPF1 NCAM2 NCF2 NCF4 NCK1 NCOA2 NCOA4 NCOR1 NCOR2 NCSTN NDRG1 NDUFA13 NEB NF1 NF2 NFATC4 NFE2L2 NFE2L3 NIN NKX3-1 NLRC3 NOD1 NOS3 NOTCH1 NOTCH2 NOTCH3 NOTCH4 NPM1 NQO1 NR1I2 NR2F2 NR4A2 NRAS NRP2 NRXN1 NSD1 NSD2 NSD3 NTHL1 NTM NTRK1 NTRK2 NTRK3 NUMA1 NUP107 NUP210 NUP98 NUTM1 NUTM2A OBSCN OGDH OMD OPCML OR11G2 OR2T4 OR4A15 OR4C6 OR5L2 OR6F1 P2RY8 P4HB PABPC1 PABPC3 PAG1 PAK1 PAK3 PALB2 PARP1 PASK PAX3 PAX5 PAX7 PBRM1 PBX1 PC PCDH18 PCK1 PCLO PCSK6 PCSK7 PDCD1 PDCD11 PDCD1LG2 PDE4DIP PDGFB PDGFRA PDGFRB PDILT PDK1 PER1 PGR PHF1 PHF6 PIK3C2A PIK3C2B PIK3C2G PIK3CA PIK3CB PIK3CG PIK3R1 PIK3R2 PIK3R3 PIP5K1A PKD1L2 PKHD1 PLAC8 PLAG1 PLCB1 PLCG1 PLCG2 PLK1 PLXNA1 PLXNB2 PMS1 PMS2 POLD1 POLE POLQ POLR2B POM121 POM121L12 POT1 POTEG POU2AF1 PPARG PPM1D PPP1R17 PPP2R1A PPP6C PRAM1 PRDM1 PRDM16 PREX2 PRF1 PRKAA1 PRKAR1A PRKCB PRKCI PRKDC PRKN PRRX1 PRX PSG2 PSIP1 PSMB1 PSMB5 PTCH1 PTCH2 PTEN PTGS1 PTGS2 PTK2 PTPN11 PTPN13 PTPN2 PTPRB PTPRD PTPRF PTPRJ PTPRK PTPRO PTPRT PTPRU RAB35 RAC1 RAC2 RAD21 RAD50 RAD51 RAD51B RAD51C RAD51D RAD54B RAF1 RANBP2 RARA RASA1 RASGRP1 RB1 RBL1 RBM10 RECQL4 REL RELN RET RFC1 RGS3 RHEB RHOA RHOH RHOT1 RICTOR RINT1 RIT1 RNASEL RNF213 RNF43 ROBO1 ROBO2 ROBO3 ROCK1 ROS1 RPGR RPL22 RPS6KB1 RPTOR RSPO2 RSPO3 RUNX1 RUNX1T1 RUNX2 RXRA RYR1 RYR2 SBDS SCUBE2 SDHA SDHAF2 SDHB SDHC SDHD SEC31A SEMA3A SEMA3E SEMA6A SERP2 SERPINA7 SERPINB3 SERPINB4 SETBP1 SETD2 SETDB1 SF1 SF3A1 SF3A3 SF3B1 SFPQ SGCZ SH3PXD2A SHH SI SIN3A SLC16A1 SLC1A2 SLC22A16 SLC22A2 SLC22A3 SLC34A2 SLC67A1 SLCO1B3 SLIT1 SLIT2 SLX4 SMAD2 SMAD3 SMAD4 SMARCA4 SMARCB1 SMARCE1 SMC1A SMC1B SMO SMURF2 SNCAIP SNTG1 SNX29 SOD2 SOS1 SOX10 SOX17 SOX2 SOX9 SPEN SPOP SPRR3 SPSB4 SPTA1 SRC SRD5A2 SRGAP1 SRGAP3 SRSF2 SRSF7 SSX1 STAG1 STAG2 STAT1 STAT3 STAT5A STK11 SUCLG1 SUCLG2 SUFU SULT1A1 SUZ12 SVEP1 SYK SYNCRIP SYNE1 TAF1 TAF15 TAF1L TAL1 TBL1XR1 TBX15 TBX22 TBX3 TCERG1 TCF12 TCF3 TCF4 TCF7L2 TCL1A TCP11 TEC TENM3 TENT5C TERT TET2 TFDP1 TFDP2 TFE3 TGFBR1 TGFBR2 TGFBR3 TGM2 THBS1 THBS2 THRAP3 TJP1 TLE1 TLL2 TLR4 TLX3 TMEM127 TMEM132D TMPRSS2 TNFAIP3 TNN TNPO1 TOP1 TOP2A TOP2B TP53 TP53BP1 TP63 TP73 TPM3 TPR TRAF5 TRERF1 TRIM24 TRIM58 TRIO TRPC5 TRRAP TSC1 TSC2 TSHR TSHZ2 TSHZ3 TTF1 TTL TUBA3C TUBB3 TUSC3 TXNIP TYMS TYR TYRP1 U2AF1 UBE2D2 UBR5 UGT1A1 UMPS UPF3B USH2A USP6 USP8 VDAC2 VEGFA VEZF1 VHL VIM WASF3 WDR90 WDTC1 WIPF1 WNK1 WNT5A WSCD2 WT1 WWOX WWP1 WWP2 XBP1 XPC XPO1 XRCC1 XRCC2 XRCC3 YBX1 YY1AP1 ZBTB16 ZC3H11A ZFHX3 ZFP36L1 ZFP36L2 ZFPM2 ZIC3 ZMAT3 ZNF217 ZNF384 ZNF521 ZNF638 ZNF750 ZNF804B ZNF814
Column: 12885_2024_13222_MOESM2_ESM.docx-0-Table_S1_A_target_gene_list_of_the_1021-gene_panel

Paper: PMC11663307
